Paper: PMC7510554
Gene lists read by software from the paper's tables and supplementary files (Rummagene). Names were converted to human gene symbols, whatever the organism studied; row order is not kept.

Column: main.nxml--Team_B
Caption: inpatient and outpatient service while preserving an adequate work rest cycle for the service (**Table 1**)  National University Hospital Neurosurgery Team Segregation PlanC4C5SR3SR4RP1R3R4R5HO3HO4
Genes (7): C5, CD1D, RP1, ZFYVE1, HARS2, C4A, CD1A
